Gene lists read by software from the paper's tables and supplementary files (Rummagene). Names were converted to human gene symbols, whatever the organism studied; row order is not kept.

Genes (14): ATP13A2, SYNJ1, LRRK2, PLA2G6, EIF4G1, DNAJC6, COQ2, ATP6AP2, VPS35, SNCA, PINK1, PARK7, FBXO7, DNAJC13
Column: fcell-05-00110.nxml--Gene
Caption: is unknown—referred to as “sporadic”—or associated with exposure to environmental toxins (Tanner et al., 20**1**)  Overview of PD causative genes, their function(s), the clinical features of the PD forms associated with their mutations and the involvement of mitochondrial and/or endo-lysosomal dysfunctionSNCAparkinDJ-1LRRK2PINK1ATP13A2FBXO7PLA2G6VPS35EIF4G1DNAJC6ATP6AP2COQ2SYNJ1DNAJC13

Paper: PMC5732996
